Paper: PMC3483169
Gene lists read by software from the paper's tables and supplementary files (Rummagene). Names were converted to human gene symbols, whatever the organism studied; row order is not kept.

Column: 1472-6750-12-34.nxml--Treatment
Caption: of putative transgenic plants [25]. In the present study, three media (MSCP1, MSCP2 and MSCP**3**)  Experimental design for kanamycin concentration optimizationK1K2K3K4K5K6K7K8
Genes (5): KRT1, KRT3, KRT4, KRT5, KRT7
